Paper: PMC5701305
Source: Rummagene, which extracts columns of genes from supplementary tables. Genes are given as human symbols even where the study used another organism, and not in the table's order.

Column: OkurMCS002154.nxml--Gene
Caption: reproductive implications for autosomal recessive pediatric conditions such as ataxia telangiectasia or Bloom syndrome (**Table 3**)  Hereditary cancer genes that are also associated with pediatric age onset syndromesATMBRCA2 PALB2 RAD51CBLMBMPR1A SMAD4FHNBNPTCH1PTENTSC1/2
Genes (6): ATM BLM FH NBN PTCH1 PTEN
